Paper: PMC8957202
Gene lists read by software from the paper's tables and supplementary files (Rummagene). Names were converted to human gene symbols, whatever the organism studied; row order is not kept.

Column: fimmu-13-857308.nxml--Gene
Caption: Family BHLH Transcription Factor With YRPW Motif Like (HEYL), and Transmembrane protein 231 (TMEM231) (**Table 2**)  Relationship of GPC2 with genes via chemical interaction, based on the CTD databaseSYTL5TMEM108ST8SIA2HEYLTMEM231CDH18DCAF17SLC25A27DACT1DOK6KNDC1ANK1GPR137CSLITRK4TESMINPXYLP1USP31MFAP3LPPFIA3RCOR2
Genes (20): ANK1, CDH18, DACT1, DCAF17, DOK6, GPR137C, HEYL, KNDC1, MFAP3L, PPFIA3, PXYLP1, RCOR2, SLC25A27, SLITRK4, ST8SIA2, SYTL5, TESMIN, TMEM108, TMEM231, USP31
